Paper: PMC8277965
Source: Rummagene, which extracts columns of genes from supplementary tables. Genes are given as human symbols even where the study used another organism, and not in the table's order.

Column: Data_Sheet_2.XLSX-m6A_regulators_gene_expression-id
Caption: Click here for additional data file
Genes (18): ALKBH5 FTO HNRNPA2B1 HNRNPC METTL14 METTL16 METTL3 RBM15 RBM15B VIRMA WTAP YTHDC1 YTHDC2 YTHDF1 YTHDF2 YTHDF3 ZC3H13 ZCCHC4
